Paper: PMC11647499
Gene lists read by software from the paper's tables and supplementary files (Rummagene). Names were converted to human gene symbols, whatever the organism studied; row order is not kept.

Column: mmc1.docx-0-Gene
Genes (19): TTN, MYH7, JPH2, VCL, DES, TNNT2, LMNA, RBM20, NEXN, DSP, TNNC1, FLNC, PLN, TPM1, TNNI3, SCN5A, ACTC1, BAG3, ACTN2
